Paper: PMC8077124
Source: Rummagene, which extracts columns of genes from supplementary tables. Genes are given as human symbols even where the study used another organism, and not in the table's order.

Column: MGG3-9-e1597-s001.docx-0-Gene
Caption: two activating mutations affecting FGFR1, including FGFR1 p.K656E (NM_023110.3:c.1966A>G) and FGFR1 p.V561M (NM_001174064.2:c.1681G>A) (Table **S1**)  Table S1  Click here for additional data file
Genes (13): ACSBG2, ALG13, FGFR1, KMT2C, LILRA1, MKLN1, NFE2, PLCB2, RANBP9, SCN8A, SERPINA3, SLC3A2, ZNF394
